Paper: PMC12588922
Source: Rummagene, which extracts columns of genes from supplementary tables. Genes are given as human symbols even where the study used another organism, and not in the table's order.

Column: fmed-12-1689745.nxml-Table_2-Gene
Genes (28): MYCBP2, INHBB, PZP, ACTN4, ESRRG, BAMBI, RGL3, FGF5, ZNF831, TSPAN2, LMNTD1, FGF14, MCM8, PLCE1, LMCD1, MECOM, PLCD3, SCN2B, INVS, NPR3, MTHFR, FTO, PAX5, ADRA1D, ATP2B1, FLT1, MUC21, LZTS1
